Gene lists read by software from the paper's tables and supplementary files (Rummagene). Names were converted to human gene symbols, whatever the organism studied; row order is not kept.

Genes (6): AHR, IL22, IL4, IL6, IL17A, TBX21
Column: mmr-14-01-0671.nxml--Name
Caption: mRNA levels calculated using the 2−ΔΔCq method (26). Primer sequences used are indicated in **Table I**  Primer sequences used for polymerase chain reactionIFN-γIL-4IL-17IL-22IL-23IL-6TNF-αRORγtAHRT-betβ-actin

Paper: PMC4918611
